Source: Rummagene, which extracts columns of genes from supplementary tables. Genes are given as human symbols even where the study used another organism, and not in the table's order.

Genes (19): AURKA CBX3 CITED2 CKS1B ECT2 HOXB7 KAT2B KIF14 KIF23 KIF2C KIF4A MAD2L1 MCM2 NDC80 NEK2 RAD51AP1 SPC25 TRIP13 WDHD1
Column: JO2021-8223263.nxml--ESCA-specific_DEGs
Caption: GSE38129 cohorts. As a result, 91 ESCA-specific DEGs were finally identified (Figure 4(a) and **Table 1**  The list of ESCA-specific DEGsBLMC1orf112AURKBFBXO5MYBL2CHEK1TFRCUBE2CCDKN3KIF20 AGINS2CENPFSTMN1EXO1DNMT1CDK1TPX2TOP2A

Genes (18): CDC6 CDCA3 CENPE CEP55 CKS2 DLGAP5 FEN1 FOXM1 KIF18A KIF18B MCM6 NUDT1 PBK PCNA PRC1 RAD54L RNASEH2A SECISBP2L
Column: JO2021-8223263.nxml--Unnamed_1

Genes (18): BIRC5 BUB1B CDT1 DBF4 DDX39A DTL ECHDC2 ENTREP1 FYCO1 HJURP HMMR MCM10 MELK NCAPG NCAPH NUSAP1 ORC6 SHCBP1
Column: JO2021-8223263.nxml--Unnamed_2

Genes (18): ASPM CCNA2 CCNB1 CDC20 CENPM DEPDC1 GINS1 KIF11 KNTC1 LMNB1 LMNB2 MKI67 NDC1 OIP5 POLE2 RUVBL1 TK1 UBE2S
Column: JO2021-8223263.nxml--Unnamed_3

Genes (17): AURKB BLM CDK1 CDKN3 CENPF CHEK1 DNMT1 EXO1 FBXO5 FIRRM GINS2 MYBL2 STMN1 TFRC TOP2A TPX2 UBE2C
Column: JO2021-8223263.nxml--Unnamed_4

Paper: PMC8723838
